Source: Rummagene, which extracts columns of genes from supplementary tables. Genes are given as human symbols even where the study used another organism, and not in the table's order.

Genes (77): ADA, ARTN, AXIN1, CCL11, CCL13, CCL19, CCL2, CCL20, CCL23, CCL25, CCL28, CCL3, CCL4, CCL7, CCL8, CD244, CD274, CD40, CD5, CD6, CD8A, CDCP1, CSF1, CST5, CX3CL1, CXCL1, CXCL10, CXCL11, CXCL5, CXCL6, CXCL8, CXCL9, DNER, FGF19, GDNF, HGF, IFNG, IL10, IL10RA, IL10RB, IL12B, IL13, IL17A, IL17C, IL18, IL2, IL20RA, IL2RB, IL33, IL4, IL5, IL6, IL7, KITLG, LIF, LIFR, LTA, MMP10, NGF, NRTN, NTF3, OSM, S100A12, SIRT2, SLAMF1, STAMBP, SULT1A1, TGFA, TNF, TNFRSF11B, TNFRSF9, TNFSF10, TNFSF11, TNFSF12, TNFSF14, TSLP, VEGFA
Column: 41375_2023_1840_MOESM1_ESM.docx-2-Inflammation
Caption: Inclusion and exclusion criteria from the original study are summarized in supplemental Table **1**  Supplemental Material

Genes (91): ACP6, ADGRE2, ADGRG2, AHCY, ALDH1A1, ANGPT2, ANGPTL1, ANGPTL7, ANXA11, ANXA4, APEX1, APLP1, ARG1, BAG6, CA13, CANT1, CCDC80, CD164, CD1C, CD2AP, CD79B, CDH2, CDHR5, CHRDL2, CLEC5A, CLMP, CLSTN2, CLUL1, COMT, CRKL, CTSH, CTSO, DAB2, DDC, DIABLO, DPP7, ENO2, ENPP7, ENTPD5, FAM3C, FBP1, FCRL1, FKBP4, GAL, GHRL, GLRX, GRAP2, HDGF, IGFBPL1, ITGB7, KLK10, KYAT1, LILRA5, LRIG1, LRP11, MCFD2, MEP1B, METRNL, NADK, NECTIN2, NOMO1, NPDC1, NPTXR, NQO2, PAG1, PILRB, PPP1R2, QDPR, REG4, RNASE3, ROR1, RTN4R, S100P, SDC4, SEMA3F, SERPINB6, SERPINB8, SIGLEC7, SNAP23, SOST, SSC4D, SUMF2, TFF2, THOP1, TINAGL1, TSHB, TXNDC5, TYMP, TYRO3, USP8, VCAN
Column: 41375_2023_1840_MOESM1_ESM.docx-2-Metabolism
Caption: Inclusion and exclusion criteria from the original study are summarized in supplemental Table **1**  Supplemental Material

Genes (75): ACVRL1, ASAH2, BCAN, CADM3, CD200, CD200R1, CD300C, CD300LF, CD38, CDH3, CDH6, CLEC10A, CLEC1B, CNTN5, CPA2, CPM, CRTAM, CSF2RA, CTSC, CTSS, DDR1, DRAXIN, EDA2R, EFNA4, EPHB6, EZR, FLRT2, FRZB, GDNF, GFRA3, GZMA, HAGH, JAM2, KYNU, LAIR2, LAT, LAYN, LXN, MANF, MAPT, MATN3, MDGA1, MSR1, NAAA, NBL1, NCAN, NGF, NMNAT1, NRP2, NTRK2, NTRK3, PDGFRA, PLXNB1, PLXNB3, PRTG, PVR, RGMA, RGMB, ROBO2, RSPO1, SCARA5, SCARB2, SCARF2, SIGLEC1, SMOC2, SMPD1, SPOCK1, TMPRSS5, TNFRSF12A, TNFRSF21, TNR, TUBGCP5, UNC5C, VWC2, WFIKKN1
Column: 41375_2023_1840_MOESM1_ESM.docx-2-Neurology
Caption: Inclusion and exclusion criteria from the original study are summarized in supplemental Table **1**  Supplemental Material

Genes (16): CCR7, CD14, CD163, CD19, CD4, CD44, CD6, CD69, CD86, CD8A, CD96, CX3CR1, CXCR6, LIFR, MRC1, NCAM1
Column: 41375_2023_1840_MOESM1_ESM.docx-3-Marker
Caption: Inclusion and exclusion criteria from the original study are summarized in supplemental Table **1**  Supplemental Material

Genes (59): ADGRE2, APEX1, APLP1, ASAH2, CANT1, CCDC80, CCL19, CD200, CD274, CDCP1, CDH2, CLMP, CLSTN2, CLUL1, CPM, CRKL, CSF1, CTSO, CX3CL1, CXCL5, DNER, ENO2, FGF19, GAL, GLRX, GPC5, HGF, IL12B, KLK10, KYAT1, LIFR, LRIG1, LRP11, MANF, MATN3, MCFD2, METRNL, NECTIN2, NOMO1, PAG1, PILRB, PPP1R2, PRTG, PVR, RNASE3, ROR1, RTN4R, SEMA3F, SERPINB6, SERPINB8, SMPD1, SPOCK1, SUMF2, TGFA, TINAGL1, TNFSF10, TNR, TYRO3, VEGFA
Column: 41375_2023_1840_MOESM1_ESM.docx-6-Protein
Caption: Inclusion and exclusion criteria from the original study are summarized in supplemental Table **1**  Supplemental Material

Genes (27): ANGPTL1, CCL11, CCL2, CCL23, CCL3, CD300LF, CD40, CD79B, CRTAM, CTSC, CTSS, CXCL10, CXCL11, CXCL9, GZMA, IL12B, IL24, IL6, METRNL, MSR1, NADK, RNASE3, SIGLEC1, TNFRSF9, TNFSF10, TNFSF14, TYMP
Column: 41375_2023_1840_MOESM1_ESM.docx-7-Protein
Caption: Inclusion and exclusion criteria from the original study are summarized in supplemental Table **1**  Supplemental Material

Paper: PMC10079537
